Paper: PMC4489805
Source: Rummagene, which extracts columns of genes from supplementary tables. Genes are given as human symbols even where the study used another organism, and not in the table's order.

Column: pone.0132249.s010.xls-IFN_pathway-Supplementary_Table_5_SDEG_involved_in_IFN_pathway
Caption: were highly differentially regulated between the AFB-rich and AFB-scarce cavitary lesions (Table 3 and **S6 Table**)  SDEG involved in canonical IFN pathway.Interaction among member genes in this pathway is shown in Fig 4.(XLS)  Click here for additional data file
Genes (43): TNFAIP2, JAK2, CD40, IFNGR2, RAF1, STAT1, RELA, OAS1, MX1, IFNB1, IL6, PIAS1, IRF9, FAS, JAK1, IFNL3, TAP1, PSMB8, TNF, IFNGR1, IFIT3, IFIT1, TNFRSF1B, BAK1, TYK2, IFITM1, IFI30, BCL2, TNFAIP3, IFNG, STAT3, SOCS1, STAT2, MED14, IFNA21, IFNAR2, CXCL11, PTPN6, IFNAR1, IRF1, TNFRSF1A, IDO1, LITAF

Column: pone.0132249.s008.xls-Cellular_Movement-Supplementary_Table_4_SDEG_involved_in_immune_cell_movement_network
Caption: cell movement, STAT1-mediated T cell activation and, fibrosis and wound healing (Fig 3A–3C and **S4 Table**)  SDEG involved in immune cell movement, STAT1 mediated T cell activation and Fibrosis/wound healing networks.Interaction among member genes in this pathway is shown in Fig 3.(XLS)  Click here for additional data file
Genes (46): TFF1, CHRM4, DDX3X, EPB41L5, CXCL9, CXCL16, CHGA, ALOX5, LPAR2, FCGR3B, ITGB3, PIK3CD, GPR183, EPN3, E2F3, SH2D2A, CDKN1B, CRYAB, ASNS, FERMT3, PTPN23, FBN1, RNF5, ITK, GALNT1, RAB21, ANXA1, HMGB2, DISC1, RASA1, MMP19, PTP4A2, PRUNE1, FGFR2, NOS3, CSF1, RET, BTK, TFAP2C, TERT, FAP, FOXJ1, SRCIN1, SYNE2, PRKD2, GRIN1

Column: pone.0132249.s008.xls-Cellular_Movement-Unnamed_4
Genes (46): SATB1, SLC11A1, KCNN4, C5AR1, CSE1L, GSN, GNAI3, TSC1, APOE, THBD, CDC42BPB, DIAPH1, CD63, WARS1, RALGDS, MPP1, ADAM8, CCN1, MYO9A, TMEM176B, SFTPC, STC1, CAPG, SQSTM1, PTGES, GJA1, NOD1, NPC1, ZFAND5, POU3F3, PLTP, MBD2, ITGB7, CD247, ADM, TSNAX, PDPN, IGFBP3, RB1, NKX2-1, SH3KBP1, CCRL2, ST13, SEMA4C, NARS1, ROBO4

Column: pone.0132249.s008.xls-Cellular_Movement-Unnamed_8
Genes (43): STK25, FERMT2, SERP1, ENPP2, SLC2A1, CXCL13, ANGPTL4, TPBG, PLAUR, ST3GAL4, COL7A1, TP53BP2, GFRA1, CEP43, DIAPH2, NCF4, ADAM9, PYCARD, NPR1, EPHB3, TGFBI, AMOT, NLRP3, INS, SCHIP1, PPARD, RRM1, CHFR, PTPRC, MAP3K4, NUCLEOLIN, ARHGAP35, ZC3H12A, RALBP1, TSPAN3, TBXAS1, CDH11, SLC37A4, ZBTB7A, NUAK2, NEUROG1, MMP12, PKM

Column: pone.0132249.s008.xls-Cellular_Movement-Unnamed_11
Genes (45): RIGI, ARHGDIB, CSK, FCAR, CYFIP1, ABL2, NDP, TGFB1I1, TFPI, PEX7, DIDO1, LYVE1, ARHGAP4, RIPOR2, TNFRSF14, PPP2R5C, PARP1, PLXNB2, NCK1, TPM1, POSTN, JAG1, PODXL, HSP90B1, CLEC4E, APEX1, SIRT1, ACTR2, ONECUT1, SPP1, CLEC11A, PEX5, CRY1, LTB, RNF144A, ROBO3, SDC4, SNCG, ADRA2A, IL27RA, PTGES3, ITPR1, FHL1, NISCH, TCIRG1

Column: pone.0132249.s008.xls-Cellular_Movement-Unnamed_15
Genes (34): RASSF5, PRDX1, YWHAZ, CHST1, CST6, DCN, PDE4B, DEFA5, CTNNB1, AKAP12, CTNND1, DLL4, PPP3CC, PIGF, USP4, HSPD1, B4GALT1, CD69, FCER1G, RGS10, FGF2, PRNP, RGS3, VPS28, KCNK9, NCKAP1L, CDH5, PAFAH1B1, PARVB, NUMB, ESR2, FKBP1A, YWHAE, HTT

Column: pone.0132249.s008.xls-STAT1_T_cell_activation-Supplementary_Table_4_SDEG_involved_in_STAT-1_mediated_T_cell_activation_network
Genes (45): SERPINB9, DDOST, HPRT1, FADD, FOXJ1, IL15, LAT2, HSPD1, ATP8A2, CSK, IL27RA, FCER1G, BHLHE40, PYCARD, IL15RA, IFNA21, JAK3, SMPD1, LGALS9, SIRT1, HSP90B1, TYK2, PRNP, STAT4, DLL4, NCK1, CD58, IFNB1, DLL1, CRY1, VTI1B, SLC11A1, LCK, FOS, GZMA, PTPN6, IL24, PARP1, HYOU1, IL21R, BCL2, INS, TYR, IGF2R, MALT1

Column: pone.0132249.s008.xls-STAT1_T_cell_activation-Unnamed_4
Genes (29): ITK, CCL7, FYN, TNFRSF4, RBPJ, IKBKB, AGRN, PTPRC, CD3E, KCNN4, SIGLEC1, ITGA5, VAMP8, CD83, SPHK2, CD86, CCL22, SATB1, THBS1, APOE, SLAMF1, ICAM3, CDKN1A, GJA4, PPP3CB, BCL10, SUCNR1, HSPH1, CD247

Column: pone.0132249.s008.xls-Fibrosis_Wound_healing-Supplementary_Table_4_SDEG_involved_in_fibrosis_and_wound_healing
Genes (45): CXCL12, PER2, MT1H, PRKCB, SORBS3, GRN, GSN, CDK4, IL6R, ADRB1, GSK3B, ITGB3, GJA1, PPARA, MYC, TERT, TFF1, IKBKB, IFNG, LGALS3, MMP3, MMP1, ADM, PAK1, DRD5, ELANE, ITGA5, RELA, TNF, ALOX5, NOS3, FGFR2, IL1R1, LUM, SLC11A1, RAF1, PLA2G4A, MMP19, ARHGAP1, BMAL1, MMP24, CACNA1C, PTHLH, MSX2, LTF

Column: pone.0132249.s008.xls-Fibrosis_Wound_healing-Unnamed_4
Genes (45): PARP1, HOXD3, IL1RN, CCL24, CCR7, STAT4, MMP17, CCL13, SMAD7, SDC4, POSTN, SKP2, FLT4, DDR2, HPSE, LIMA1, MIA3, CD44, CDH11, ILF3, MYD88, MMP12, PRKAR1A, LIF, PPARD, RAC2, ADORA2B, CXCR2, INS, HYOU1, KLF5, TBXA2R, AGER, SCARB1, CCR2, POU2F3, FSTL3, MMP23B, TLN1, SCNN1G, MMP9, THBS1, SELL, SPP1, ABR

Column: pone.0132249.s008.xls-Fibrosis_Wound_healing-Unnamed_8
Genes (20): LOX, FGF2, LEP, ERBB2, GRB2, IL6, ESR2, AEBP1, RASSF5, IL18, RHOA, CYBB, IL1B, SMURF2, NOS2, NFKB1, NRG1, MMP2, B4GALT1, MMP14

Column: pone.0132249.s009.xls-VDR_signal-SDEG_involved_in_VDR_signaling_network
Caption: in the immune response to Mtb infection [46] [47] (S2 and S3 Figs and **S5 Table**)  SDEG involved in VDR signaling and IL17 networks.Gene expression pattern is sorted in alphabetical order.(XLS)  Click here for additional data file
Genes (63): MGP, CTNNB1, SPP1, TRIM24, PPP1CC, SIN3A, PRKAR1A, MAPK13, SERPINB1, YY1, IER3, HTT, PPARD, CASP9, IFI44L, SLIRP, TAF7, STAT4, HMGN3, CDKN1A, IL15, NCOA1, MED12, SRC, MED6, CD14, GNPAT, HGF, TCF4, KDM5A, MXD1, MYC, RUNX3, NRIP1, LIMA1, SMARCA4, OSM, COL1A1, TDG, FOXO3, RAD50, NR3C1, NCOA6, CDKN1B, NR4A1, CAV1, CCL5, MAPK14, EIF3I, CASR, STAT3, SULT2A1, NCOR2, SRPK1, NSD1, RB1, THBD, RUNX1, SMAD3, IGFBP5, HNRNPC, MAPK1, TRRAP

Column: pone.0132249.s009.xls-IL-17-SDEG_involved_in_IL-17_signaling_network
Genes (19): RBPJ, ATF2, CREBBP, IRF8, IL1B, JUN, CXCL3, CXCL5, HIF1A, IL1A, CXCL8, TRAF3, IL17RA, CCL2, MMP9, BATF, CXCL12, CXCL1, CCR1

Column: pone.0132249.s011.xls-All_granulomas-Supplementary_Table_6_Blood_biomarker_of_TB_in_all_lung_granulomas
Caption: in the pooled TB lung granuloma (cavities + fibrotic nodules) transcriptome (S2 Fig and **S7 Table**)  Comparison of blood biomarker of TB with lung granulomas.Summary of common and unique genes in various types of lung granulomas is shown in Fig 5.(XLS)  Click here for additional data file
Genes (104): SMARCD3, CASP4, MYOF, RIGI, PLAUR, STAT1, RHBDF2, SERPINA1, AIM2, GASK1B, SOCS3, SIPA1L2, FLVCR2, CACNA1I, C1QB, HLA-DPB1, TMEM51, MTHFD2, YME1L1, TESPA1, SRPK1, GBP1, CDK5RAP2, PSMB9, TSHZ2, SERPING1, APOL2, DHRS12, BCAS4, CACNA1E, IFI44L, BCL6, TLR2, TMEM204, PSME1, POLR1E, PFKFB3, CD5, TAP1, CLYBL, MAP3K20, ADM, LHFPL2, CARD16, TNFSF13B, UBE2L6, TXNDC12, MMP9, APOL6, MAFB, APOL1, NME8, GPR183, PSME2, RTP4, DYSF, AP5B1, LIMK2, ENTPD1, SPOCK2, SP140, SIRPG, ABLIM1, HPSE, TNFRSF25, ADAP2, CLEC12A, SLC26A8, CD3D, TRIM22, CD59, SQOR, FCAR, DTX3L, IL23A, BIN1, STAT2, LBH, TRIM69, ATF3, KAZN, LILRB4, IFIT3, OAS3, LILRA5, IFI44, ETS1, FCER1G, MEF2D, SATB1, WDFY3, CXCL10, MAPK14, ZDHHC19, DYNLT1, GCH1, KLF12, TRAFD1, XAF1, KREMEN1, FCMR, EEIG1, IL7R, HERC5

Column: pone.0132249.s011.xls-Selected_lesions-Supplementary_Table_6_Distribution_of_Blood_TB_biomarker_in_the_selected_lung_lesions
Genes (91): AIM2, IFI44L, MMP9, GBP2, IFITM1, IL15, ABLIM1, LHFPL2, MYC, XAF1, DYNLT1, CREB5, PLSCR1, PLAUR, SERPING1, SERPINA1, IFIT3, TCF7, PSME1, TMEM51, HPSE, CD59, SOD2, OSM, HLA-DPB1, MYOF, LILRB4, C5, DHRS9, QPCT, SATB1, IFI16, RIGI, SLC22A4, OAS1, GASK1B, LBH, ADM, ISG15, ASGR2, SRPK1, SLC30A1, WARS1, TRIM22, FLVCR2, ALDH1A1, ATF3, SQOR, MAPK14, CARD16, CD3D, CDK5RAP2, GCH1, HCAR3, BCL6, CHMP5, IFI44, IFI6, HERC5, PARP9, MTHFD2, RTP4, IL7R, YME1L1, TXNDC12, PFKFB3, GPR183, ENTPD1, NAIP, XRN1, GZMK, IFIT5, AGPAT3, WDFY3, ADAP2, CASP4, EPSTI1, IRF7, DRAM1, TYMP, TRAFD1, GPR84, OAS2, EEIG1, TNFSF10, TNFSF13B, TAP1, STAT2, C1QB, FCER1G, DYSF

Column: pone.0132249.s011.xls-Selected_lesions-Unnamed_3
Genes (201): IFT38, AGPAT3, NBN, GASK1B, LILRB4, GZMK, TMEM51, PASK, KAZN, C1QB, CALHM6, ISG15, STAT1, FCRLA, IFIT2, CD274, NAIP, TNFSF13B, LTB4R, PSMB9, CRACDL, IL15, STAT2, CEACAM1, GBP2, ADAM7, BCL6, CD5, AGMAT, SLC30A1, CACNA1I, HPSE, EPB41L3, JAK2, ZDHHC19, CARD16, C9orf72, TRAFD1, ASPHD2, LPCAT2, HLA-DPB1, FLVCR2, TAP1, CD28, TNFRSF25, SIGLEC5, IFI44, ENTPD1, FCAR, ADAP2, AIM2, PARP9, SOCS1, FBXO6, TMEM204, MMP9, CR1, MAFB, IFIT5, ETV7, IFI44L, KIF1B, CXCL10, WDFY1, GBP4, RTP4, PLAUR, GBP5, KCNJ15, XAF1, HERC5, TNFSF10, PHTF1, CDK5RAP2, PARP14, IFIT3, OAS2, SAMD9L, TSHZ2, CD3D, RSAD2, OAS3, MAPK14, IFI16, KRT72, EPSTI1, APOL1, PSME2, FCER1G, FCMR, GRAP, MEF2D, CASP5, IFITM3, ZBP1, TMEM121B, GPR84, MTHFD2, LAP3, CLYBL, ASGR2, CASP4, PSME1, ATP8B2, GBP1, SIRPG, UBE2L6, WARS1, RIGI, LACTB, DYNLT1, IGF2BP3, HCAR3, DUSP3, TRIM22, ACOT9, BIN1, POLR1E, SIPA1L2, AFF1, ALDH1A1, ATF3, LBH, TLR2, ANKRD22, CHMP5, SLC22A4, CACNA1E, C5, STX11, LHFPL2, YME1L1, XRN1, OSM, HK2, WDFY3, IL18RAP, SRBD1, GYG1, GPR183, PFKFB3, LIMK2, PRDM1, SMCO4, RHBDF2, ADM, APOL6, SPOCK2, IL1RN, MAP3K20, CD59, GK, SP140, CLEC4D, FFAR2, SQOR, P2RY14, EEIG1, SOCS3, LMNB1, QPCT, TIFA, TNFAIP6, PLSCR1, SRPK1, SERPINA1, AP5B1, SOD2, SATB1, TRIM5, IL7R, IFIH1, APOL2, GCH1, RNF213, GADD45G, PIK3IP1, CD38, MYOF, ABLIM1, STOM, SLC26A8, MYC, LILRA5, TAP2, ETS1, DTX3L, DYSF, IFITM1, KREMEN1, SERPING1, PSTPIP2, SMARCD3, OAS1, TCF7, C12orf57, TESPA1, DRAM1, DNAJC25-GNG10, TXNDC12, SOX8

Column: pone.0132249.s011.xls-Selected_lesions-Unnamed_6
Genes (180): MAPK14, KCNJ15, IL1RN, GPR84, SATB1, TMEM204, MAP3K20, XAF1, SMCO4, PARP9, GPR183, WARS1, WDFY3, ATP8B2, PFKFB3, LHFPL2, ZDHHC19, RSAD2, STAT1, TRIM5, CD274, TNFSF13B, HERC5, PRDM1, MYOF, MEF2D, IFIT3, TIFA, NME8, RTP4, FCAR, TESPA1, PSME2, SQOR, KIF1B, ABLIM1, SP140, OAS1, C9orf72, TSHZ2, IFI44, AGMAT, ISG15, TYMP, SLC22A4, HCAR3, GASK1B, SLC30A1, KREMEN1, TCF7, DTX3L, LIN7A, TNFRSF25, EPSTI1, PSMB9, CXCL6, YME1L1, CLYBL, CALHM6, TNFSF10, SLC26A8, IL7R, TRAFD1, STAT2, CD3D, ASPHD2, PLSCR1, SOCS1, DYNLT1, NAIP, C1QB, SRPK1, GBP2, OAS3, TIMM10, UBE2L6, CD28, TAP1, WDFY1, CEACAM1, LBH, EEIG1, FCMR, TNFAIP6, GZMK, STOM, SIGLEC5, ETS1, FLVCR2, LIMK2, ACOT9, IL15, CD38, PHTF1, ASGR2, POLR1E, EPB41L3, IRF7, SIPA1L2, SERPINA1, BCL6, CLEC4D, DRAM1, CACNA1E, ANKRD22, PSME1, CD5, GBP5, LACTB, BIN1, APOL2, PML, CREB5, SOCS3, CXCL10, IL18RAP, NBN, CASP4, RHBDF2, LILRB4, MMP9, RIGI, LTB4R, SAMD9L, CACNA1I, OAS2, GADD45G, PSTPIP2, TRIM22, PLAUR, ATF3, FBXO6, AGPAT3, ZBP1, TLR2, SUCNR1, SMARCD3, IFITM1, ENTPD1, MAFB, CHMP5, QPCT, CR1, AIM2, ADAP2, APOL1, P2RY14, GK, LMNB1, SERPING1, CRACDL, HK2, MTHFD2, FCER1G, CD59, SOD2, GCH1, HLA-DPB1, MYC, GBP1, XRN1, PASK, TMEM51, LAP3, CDK5RAP2, IFIT5, OSM, STX11, IFI16, JAK2, TXNDC12, RNF213, ADM, APOL6, ETV7, DYSF, TAP2, PARP14, IFI44L, HPSE

Column: pone.0132249.s011.xls-Common_to_lesions-Supplementary_Table_6_Blood_biomarker_common_to_selected_lung_lesions
Genes (82): IL7R, HCAR3, DRAM1, TCF7, IFI16, ATF3, CASP4, QPCT, PLAUR, ENTPD1, FCER1G, IFIT5, CHMP5, WDFY3, MMP9, PARP9, LILRB4, GPR183, MYOF, WARS1, PFKFB3, XAF1, HLA-DPB1, XRN1, TAP1, YME1L1, MAPK14, CDK5RAP2, IFITM1, SQOR, SLC22A4, RTP4, LHFPL2, ADAP2, ABLIM1, CD3D, OAS2, ISG15, IFI44, EPSTI1, AGPAT3, RIGI, SERPING1, C1QB, GCH1, MTHFD2, GASK1B, HERC5, FLVCR2, GZMK, GPR84, TNFSF13B, ASGR2, SRPK1, OSM, OAS1, LBH, PSME1, NAIP, TXNDC12, ADM, SOD2, IFI44L, STAT2, SERPINA1, PLSCR1, AIM2, SATB1, TMEM51, HPSE, MYC, GBP2, DYSF, CD59, BCL6, IL15, TRIM22, SLC30A1, EEIG1, IFIT3, DYNLT1, TNFSF10

Column: pone.0132249.s011.xls-Comparison-Supplementary_Table_6_Blood_biomarker_common_to_selected_individual_and_total_lung_lesions
Genes (53): RIGI, HLA-DPB1, SQOR, SERPINA1, XAF1, MTHFD2, BCL6, TRIM22, TMEM51, EEIG1, CD59, PFKFB3, HPSE, MYOF, TAP1, SRPK1, LBH, SERPING1, ABLIM1, IFI44L, TNFSF13B, MAPK14, GCH1, C1QB, IFI44, PLAUR, IFIT3, FCER1G, SATB1, YME1L1, LILRB4, ENTPD1, CD3D, HERC5, STAT2, ATF3, FLVCR2, MMP9, IL7R, CASP4, AIM2, DYNLT1, DYSF, ADAP2, PSME1, GPR183, TXNDC12, LHFPL2, GASK1B, CDK5RAP2, WDFY3, ADM, RTP4
